Gene lists read by software from the paper's tables and supplementary files (Rummagene). Names were converted to human gene symbols, whatever the organism studied; row order is not kept.

Genes (798): KCNS3, PRTFDC1, ZDBF2, ZKSCAN5, RB1CC1, BTN2A1, DCHS1, PHYH, ZNF549, EML1, N4BP2L2, L3MBTL3, NMNAT3, EPB41L3, ZNF12, RNF38, SLC43A3, IRF6, EPCAM, PERP, GAL, ZNF790, CAND2, GSTP1, CHFR, MCRIP2, AGK, STARD3NL, PROM1, SLC22A17, GFRA1, ACSL5, MTX3, ATP6V0E2, SPART, GPX7, MEST, ZNF334, SLC46A1, ZNF254, TLCD4, ZNF140, LRRC4, MEF2C, IRX2, DEMA1, SULF2, ZNF470, CASP8AP2, DNAH14, SNCAIP, ZFHX4, ZNF493, RBM39, EMB, ELMO1, DHX36, DAPK1, PODXL2, ZNF600, GALNT3, H3C6, NSUN6, ERBIN, KCNK6, TMEM176B, NME3, AKR1B1, HFE, AMIGO1, ZFAND5, SLC25A4, MLF1, MLYCD, HOXB7, ZNF506, ZNF326, EDC3, YPEL3, TRERF1, PFN2, ELAC1, KLHL9, ZSCAN12, MED23, ZNF551, TBX3, PIK3C3, ZNF611, MGA, DZIP1L, MYEF2, HOXC13, SEMA4C, ANO5, ZNF141, OSMR, NRSN2, NPY, PGM1, CPE, ZNF256, ZNF529, KIAA1586, ZNF71, IRS2, ZNF808, IVD, CYP2R1, ZNF304, CD81, ADD2, NPC1, PARP6, ZNF682, B3GALNT1, ZNF737, CCDC106, CNOT7, CD40, FBLIM1, SIRPA, TSPO, LTBP3, ZNF471, ZNF626, SV2A, NFE2L3, HERC5, CROT, ZNF260, LRRC43, RPRM, MAP9, DSC2, FBXL2, MBNL2, PTEN, AKNA, CRAT, FXR1, TRIM38, ANKRD6, CCDC149, SH3BP1, FRS2, PXMP4, ZNF570, TMEM220, HOXA11, GRB7, PHGDH, ARL10, GNAI1, DPP4, PKIA, WAPL, PHF10, GTPBP10, CASD1, ZNF32, MAK16, BDP1, POP4, SNX13, ZFP37, ALKBH3, RBM11, CTSS, ZNF793, QPCT, SALL2, ZNF75A, GALC, NPNT, POLE4, ZNF845, RADIL, CASP10, LRRC34, FARP1, CHST10, ZNF675, SYNGR1, MT1E, ITPRIPL1, KBTBD11, TTC28, PPIG, ZNF665, RAB17, TMEM50B, FAM174A, B4GALNT1, ZNF480, GAMT, WDR35, PYGL, CAMK2N1, ZNF655, TSPYL1, DUSP5, GALE, VAMP8, SENP6, DDR1, ESYT3, ZNF461, CLDN3, MED21, ZNF93, TFAP2C, FGFR1, GNPDA2, DCBLD2, CDKN2A, SEMA6A, RIPK3, ZNF10, ZNF525, RASSF6, DEF6, DNAJC21, ZNF268, OSBPL3, GALNT14, ZNF599, HSD17B12, BST2, DEPDC7, IRF4, MAP3K7, TAF2, LAD1, ZNF610, ODF2L, FAM184A, DNALI1, TM4SF1, ZNF565, SLC7A2, CNTFR, CDCA7L, EIF2AK1, CHST3, ZNF594, ZNF266, HSPA1A, OPLAH, MAPDA, SFRP5, SMAGP, KCNA3, CREBZF, ZNF773, AHCYL2, TNFRSF10D, TRAF4, ZNF253, ISYNA1, TMEM168, TMEM184A, CIB2, ZNF772, DMTF1, GRHL2, ZNF211, ANKRD11, ECHDC2, HYLS1, RHOD, KRT19, STAU1, LCMT2, NINL, VSTM2L, ZNF347, IFITM2, ZNF91, RELL2, GNE, ZNF518B, IPO7, KDSR, NSUN7, CBR1, GATAD1, ZNF813, ZNF14, ST6GALNAC1, ZNF623, FERMT3, PLEKHH2, VSIG2, SMO, C1orf115, KRABD3, IGF2BP1, EVC, NRN1, ELF3, MPV17L, WIPF1, HOXA7, GSDME, RPL39L, FUZ, LXN, ETFRF1, ZSCAN23, PGBD1, AMZ2, NNT, SDK2, PPP1R16B, ECHDC3, ZNF331, CD74, HSH2D, ZNF568, ATAD1, TSPYL5, MTSS1, EHD3, TTC14, BICC1, ZNF24, ZFP3, ZNF660, FOXF2, PRKAA2, ZNF841, ZNF582, EVC2, SLC17A9, ZNF512B, ECHDC1, OAS2, INTU, TBC1D19, CHCHD5, H3C3, SEMA6D, MGMT, H3C8, SETBP1, SLTM, DCAF17, ZNF530, ZNF844, DKK1, GREB1L, ZNF214, ZNF343, RTP4, CLIC6, NBEA, RASA2, BNIP3, SETD6, SGCE, CCND2, YIPF4, AHNAK, PPIE, ZNF605, CCDC122, SPINT1, MMP17, IMPACT, TSTD1, MACROH2A2, TRIP6, ZNF350, PLSCR4, NBPF15, TMEM144, SLC46A3, KLHL24, ZNF354C, ADAM23, ZNF229, TMEM121, LRRN1, ZNF28, LY75, ZNF416, ZNF667, ZNF419, NRCAM, TPST1, POFUT3, CIBAR1, SLFN13, BMP8B, GLDC, CPNE8, RIC3, TAGLN2, MAP3K8, GFRA3, HOXB13, LRG1, ASS1, TPD52L1, ZNF274, ZNF717, PLIN2, RNF208, CARD6, CPPED1, COG3, HOXA1, CARD11, HLTF, HYCC1, ZNF614, ZNF569, ELOVL4, EFS, MARK1, SNTA1, ZNF329, LDHB, KANK2, ESRP1, TACSTD2, PKN3, ATG5, PDE9A, ZNF486, TYW2, SLCO4C1, ZNF583, SRC, RAMAC, MARVELD2, ENPP4, KCNK15, BST1, ZNF43, HDGFL3, MCPH1, HOXA13, CWC22, NUDT19, NUDT12, WASF3, INTS9, IFITM1, DYRK1A, BEND4, ZNF287, ZNF468, CLIC1, PCLO, TUB, TCF4, STK33, KLHL29, TLCD5, ZNF585A, UBA7, NAA35, ADM2, MTRF1, MGLL, DNAAF11, ST14, PRMT6, VAX2, L3MBTL4, FBXO5, SMOC1, GPX1, TTC22, ZNF879, GLB1L2, ZNF85, ZNF155, CYTIP, FAM117A, TBCEL, HSP90AB1, ADCY1, MRI1, TPBG, ZNF615, TMEM106A, IFT70A, PSMD5, CBS, MLH1, FAM24B, SLC38A1, POPDC3, DYRK1B, RDX, PPIC, ABCB1, USP1, IRAK3, ZNF83, ZNF649, XKR6, CTSF, SPIRE1, TAF7, CERK, RRAS2, GHR, THNSL2, CNDP2, TMEM45B, FAIM, SULT4A1, PLOD2, FZD6, GOLT1A, H2AC25, ZNF528, TBC1D20, YBX2, GYPC, PDK4, CMBL, TLNRD1, PPFIBP1, EPDR1, CPLANE1, FBXO44, DZIP1, KBTBD7, PAIP2B, ICA1, C2CD4B, PDE3B, SDC1, PRKCB, HSD11B1L, SMAD4, LARP6, ZNF701, PPP1R1B, ZFP28, RBM47, ZNF830, STOX2, WDR17, CLIP4, THRB, ESD, ZNF280B, SERP2, UGT8, LNPEP, CKB, LGALS3, FADS1, PID1, HOXA10, GSTO2, RIN3, ENPP5, SPPL2A, CCDC66, MRPS21, CARD16, CASP8, BBS10, ZMYM6, ZNF420, DNAJA4, CDX2, HAAO, ADAMTS1, ZIK1, SKAP2, NSUN5, CCRL2, HOXB4, PAOX, ANO9, NUP210, RIN1, SNX19, PHF14, ZNF175, RRAGD, SLC6A20, DBN1, B3GNT7, VAPA, PRKAR1A, CPAP, ADHFE1, PCDHAC2, KCTD9, LONRF1, GALNT11, AK3, ZNF215, SLC2A10, KLF7, DUSP23, ZNF829, TMEM117, CSDE1, HOXC10, ZNF607, FNDC4, ZNF606, NHLRC1, PRDM5, BBS5, CSTF2T, GRK3, WFDC2, F11R, LAPTM4B, MINDY1, RIMKLA, HLA-DMA, RNF135, TP53I13, SHISAL2A, PPARA, SPAG16, FBXO27, PPP1R9A, SENP7, SMARCA2, NUP43, SIPA1, SPINT2, PYGO1, ZNF429, ZNF853, CHST2, DTX3, ZNF572, ZNF148, JUP, RIBC2, PCM1, TCEA3, NMB, WAC, ZNF501, GOLM2, AADAT, GSTM2, CCNJL, ALG10B, E2F8, MACC1, NEU1, LDLRAD3, RGS7, CDC42BPG, AZIN1, ZNF880, GATD3, LYN, GNG12, VANGL2, PTPN13, HNF1B, SACK1H, ZFP82, ZNF302, AP1S1, ZNF681, ZNF544, PI4K2B, TMCO1, ZNF221, SFMBT2, GPRC5B, BDH1, IFT88, BCLAF1, EEF1A2, DGLUCY, PIP4P2, H2AJ, KIFAP3, SCRN1, DPY19L2, CNR1, TCF7L1, PRMT3, GNB4, FADS2, B3GALT4, CNTLN, SNCA, ZNF625, RPH3AL, CDC5L, NETO2, SLC25A46, MSL1, H2BC9, PTGR3, PLAA, ZNF669, TCEA2, EPM2AIP1, ACOT4, ZNF311, ZBTB10, MPHOSPH8, ANKRD33B, ZNF585B, ST3GAL4, ZNF382, ANTXR2, ZNF132, LYSMD3, STC2, TSPAN13, ZNF559, ZNF597, NT5E, FAH, ZNF394, HPDL, GSTA4, ABHD8, BATF, ZNF418, NR3C1, CEP15, TOGARAM1, ROCK1, ZNF345, OSBP2, ZNF433, ZNF680, KRIT1, FOXA2, CASC3, ZNF133, SMAD2, SLC7A4, ZNF264, MED20, REC8, ZNF426, SLC36A4, GGT7, EIF5A2, OGFRL1, RUNX3, KLHDC9, CDO1, ZNF134, ZNF391, ZNF195, PNMA8A, TUSC1, TNKS2, APBB1, CRPPA, DNAAF9, THEM4, UBXN10, FAM241B, MEX3C, SLPI, SLC16A14, MINDY3, SLC1A5, LGALS2, ZNF613, ZHX2, ELOVL5, SDR42E1, SYTL1, STAU2, DTD1, FBXO17, ZNF160, BCL11A, KCNG1, ARL6, HMBOX1, TRPS1, UCHL1, BCL2L10, NSD3, DHX29, TMF1, ASAH2B, CYP1B1, ZFP30, MST1R
Column: 13148_2023_1478_MOESM2_ESM.xlsx-Sheet2-Unnamed_1
Caption: Figure 1 summarizes the workflow of our study. A total of 15**2**  Additional file2. Table S1: Clinical characteristics of the TCGA-STAD and GEO cohorts. Table S2: List of METcor genes. Table S3: List of MIRcor genes. Table S4: List of 32 overlapping METcor and MIRcor genes. Table S5: Subtype-specific genes in this study

Genes (669): PRKAA2, RHOB, TCEAL7, PNMA8A, TRAK2, RABGAP1, NTRK3, AGO4, YWHAE, BZW1, PBX3, GOLGA3, ANKRD50, SYT1, CELF2, GALNT7, TNRC6A, TEF, C3orf18, TPM2, RBL2, C6orf120, GNAL, PCDH17, BEX4, GNG12, DPYSL2, MYBL2, VLDLR, NR3C1, KLHDC8B, PEX13, NAPG, RGL1, PAFAH1B2, PLXNA4, FOXF2, MRTFB, CREBL2, IL6ST, RNF11, KLHL42, COMMD2, ATXN3, KATNAL1, NUP50, SYNPO2, LAMC1, E2F2, NOTCH2, MAGI2, CSRP1, PRICKLE2, MSN, GAS1, CD2AP, TLK1, EOGT, FGFR1, KCTD15, PEG10, TNS1, CHRDL1, MBNL1, TANC1, GLO1, CITED2, ASPN, AFF1, SPART, COL4A5, FAM20C, FBXW7, GID4, TCF4, NPAS3, NR2F2, EHD2, CALU, HOOK3, SLC39A9, SH3BP5, PGD, SLC25A12, PTPN13, ZBTB7A, TRIO, GNAI2, PDE7B, PAFAH1B1, NCEH1, MKX, ARNT, GRAMD2B, ROBO1, GABARAPL1, CDH11, PDE10A, TMTC1, LIN7C, HIVEP2, CCND1, SH3BGRL, EPHA7, RNF217, NPTN, CYYR1, FAXC, KIF23, RASEF, ZNF704, PPM1A, ITGAV, DDX6, RBM24, FNIP1, ZBTB4, ZNF521, MTHFD2, SOCS5, PRDM6, FGF2, SYDE2, CGNL1, RUNX1T1, BACE1, SIPA1L2, KIAA1614, BBX, DIXDC1, SRSF11, SRSF7, MBTD1, PNISR, CCDC71L, KIF5A, TMEM127, EPM2A, ACBD5, TLE4, POU6F1, STARD13, LIFR, PTGFRN, CCSER2, FRY, PRUNE2, COL4A2, CYGB, DORIP1, PKN2, TRPC3, NXPH3, RASSF2, TMOD2, MTMR3, CSRNP2, ANKRD28, TMED7, SMARCB1, SH3D19, MITF, KIT, ILK, FBXO31, HDX, MEF2A, HMGXB4, FBXL3, ATP2B4, KCTD10, WASF3, DNA2, RARB, ARHGAP11A, EFCAB14, HECTD2, MAP3K9, PRKACB, ARMCX2, WNK1, CCN2, COL3A1, BNIP2, ANKRD40, CDC27, ROR1, TBL1XR1, PTGER4, CDC25A, EVI5L, CTIF, NFIX, MAPK6, CRTC3, ITGA2, PPID, BMP3, PDE4D, CLSPN, GNB5, KCTD20, PCDH7, DMTF1, CREBRF, ATG14, XPO1, NME4, FOXP1, MARCHF2, KLHL15, CSDE1, PDCD10, NISCH, DAB2, TWF1, EPN2, C1orf21, LRIG2, SV2B, COL4A6, ARID5B, RBPJ, ZER1, PEAK1, CHUK, ITPR1, SQSTM1, PTEN, CHIC1, CLIC4, FKBP14, LRRC59, TACC1, PAIP2, DNAAF9, CDON, DCUN1D4, DLC1, ARIH1, NXN, NOG, TGFBR1, ZFP36L1, TMED5, PPP1R12C, HLF, NEGR1, JAK1, INSYN1, GREM2, MAPRE3, HOOK1, CDCA4, PPIL1, PCMTD1, SSPN, INPP5A, EZH1, HAND2, PNRC2, TMEM68, STAT3, MCC, FASN, OSTM1, CCNF, SLAIN2, FAM219B, TOM1L2, TOB1, MYO5A, ENTPD1, RPS6KA5, E2F7, TEAD1, IRS1, TFPI, BAG4, HDAC4, NACC2, PDE3A, IFNAR2, COL15A1, MAP3K12, PLSCR4, BNC2, THBS1, DHX15, PCDHA3, SEC23A, MMP2, SMYD1, NR1H2, CDKN1A, MYOCD, FBXL20, REV3L, HOXA3, RAB9B, KMT2A, KLF11, KCTD12, RAB14, STK40, CREB3L2, SRSF9, HOXA5, PRNP, TASOR, KLF9, HIC1, ARB2A, THSD7A, ARL2BP, SYNM, NREP, FNDC4, RBFOX2, CD69, SMARCA2, PSAT1, RBM43, TAGLN, SLC44A1, CHEK1, FBXL5, PLP1, PRKAB2, FBXO3, SLC25A22, CNN3, TGFBR2, ELK4, SACS, MTDH, HSPA1B, SSBP2, ITGBL1, LAPTM4A, SESN3, LSAMP, LIX1L, MAPK10, SGTB, GFPT1, GPM6B, HEG1, ARRDC4, MYLIP, RPRD2, CPEB2, FN1, MCAM, NCS1, RPS6KB1, ZNF562, SEMA4C, CERCAM, TSPYL2, PTBP2, APPBP2, NIBAN1, FNBP1, AR, STRN3, PRKAR2B, KIF13A, NFIC, PLEKHA3, ATP13A3, GAP43, PTP4A1, PPP1R12A, FAT3, SASH1, ZCCHC24, PKD1, CYBRD1, PHLDA3, TPM3, ITGA1, WBP1L, IGFBP5, PLEKHO2, ADAMTS8, RHOQ, CDK17, REEP3, TFDP2, RIMS3, CACUL1, ZNF561, RAB8B, LARP4B, RAB11FIP2, TAF9B, NFIA, TMCC1, TNRC6B, ZDHHC15, PIP4K2A, SUN2, ELL2, ZBTB47, ADPGK, CYLD, SLC8A1, MAP1B, MMGT1, LSM11, AFF4, TIMP3, ZFHX3, NID1, SLC2A4, KCNB1, KIAA0408, ZFHX4, DLG2, PPAT, DUSP1, AVL9, FEM1B, PRELP, ASH1L, SH2B3, LOXL4, KIAA1191, CBX3, ANKRD29, AKTIP, NFIB, FGF1, TMEM255A, FAM229B, ETNK1, RECK, RNF216, ADAMTSL1, MXRA7, KCNT2, MAP7D1, ID4, FOXN3, COIL, TMEM245, GFPT2, ZNF449, RIMKLB, KLHL20, DNAJC27, IVNS1ABP, TGFBR3, ERRFI1, NXT2, ESR1, PURA, RTN4, CADM2, TGFB2, VCAN, MORF4L1, TMTC3, CBFA2T3, TPR, CBX7, RAB12, TUB, TMEM170B, FRMD6, TBC1D20, HSP90B1, VEZF1, ZNF423, MEIS1, TDRP, MTFR1L, FOXJ2, SERBP1, PDLIM5, EDN1, RASSF8, ZEB2, FBN1, TRA2B, ARHGAP1, GJC1, CFL2, ZFPM2, MZT1, VCL, KIF1B, DIO2, CEP55, SCD5, HMBOX1, RBBP6, ARRDC3, ATL3, KAT2B, SH3PXD2A, GAB1, SDHD, VAMP4, UBR3, WBP2, NKIRAS1, TCF7L2, AMOTL1, GIT2, ISCU, ATRNL1, COL5A2, HSPD1, RAB11FIP5, GSK3B, KPNA6, ABCA1, C11orf96, BTG2, ATXN1, CLIP4, YBX3, DNAJB4, RBMS2, PNRC1, SEPTIN7, CPEB3, LEPROT, BMPR2, ARPP19, LATS2, RBMS3, MYEF2, CTDSPL, MAP4, ACTB, RAD23B, YWHAZ, TBXA2R, JAZF1, SLMAP, ARK2C, MACF1, GNAI1, GXYLT1, NAGK, SESTD1, ACVR1, ANKRD33B, MEOX2, LHFPL2, TAOK1, MDGA1, DBF4, PIK3R1, PRKD3, VEGFC, TFDP1, AKAP12, TRPS1, MAP3K3, BICD2, MYO6, ARHGEF26, LPAR1, GABPA, UHMK1, CRTAP, KIAA0513, HMGA1, AP1S1, COLEC12, TNRC6C, FYCO1, RGMB, ITGA5, DAAM2, CHD9, UBE2Q2, ESPL1, NPTX1, TMEM100, CBFB, NIN, TECPR2, KLF10, MAD2L1, PKD2, MEGF9, LOX, RAB23, HIPK3, FBXO8, EIF1AX, WIPF1, INMT, ZMAT3, FBLN5, ZNF532, PDGFRA, LZTS1, RAB31, NRAS, NUFIP2, MECP2, ITGB1, NEDD9, PDK4, TMEM43, SKI, NR3C2, NTF3, BMPR1A, CYP1B1, PABPC4L, COL4A1, CRY2, NRP1, SNTB2, ZFAND5, ETS1, TSC22D2, CLIP1, CRIM1, CAMSAP2, ZDHHC18, ACVR2A, RAP1A, RORA, NFASC, CBX2, FCHO2, TXNIP, PHC3, QKI, ISL1, TET1, CDKN1B, GCH1, DYNC1LI2, UBE2H, ALG9, TUBA1A, SECISBP2L, C2orf42, ELK3, PAPOLG, CACNB2, PCDH10, LAMA2, SNRK, AKT3, HMGCS1, RNF150, OSR1, SNX4, ZEB1, HMGB2, HNRNPU, PITPNM3, TRIM23, RRM2, GMFB, SETD7, ADARB1, SATB1, ATP6V1A
Column: 13148_2023_1478_MOESM2_ESM.xlsx-Sheet3-Unnamed_1

Genes (32): HMBOX1, NR3C1, CYP1B1, CSDE1, SPART, TCF4, TRPS1, CLIP4, PDK4, TUB, ANKRD33B, DMTF1, GNG12, AP1S1, SMARCA2, PTPN13, PNMA8A, PLSCR4, GNAI1, WASF3, FOXF2, ZFHX4, TBC1D20, DNAAF9, FNDC4, FGFR1, PRKAA2, ZFAND5, WIPF1, PTEN, MYEF2, SEMA4C
Column: 13148_2023_1478_MOESM2_ESM.xlsx-Sheet4-Table_S4_List_of_32_overlapping_METcor_and_MIRcor_genes; 13148_2023_1478_MOESM2_ESM.xlsx-Sheet4-Unnamed_1

Genes (1058): ZNF483, CSAG1, SYNGR1, SHISA3, KLK10, NEURL3, ABI3BP, CCL7, AOX1, TACR1, TCF23, CLDN2, H2AC8, CAND2, PDZD4, NPR3, PRSS1, ASPM, EVC2, PLA2G1B, RSPO1, NANOS3, MGAT5B, ARSH, CSF3, CST6, ZNF470, SAA1, DCAF12L2, XRCC2, SLC27A2, MEP1A, SCN5A, RERG, AMN, ZFHX4, LRRIQ1, COL11A2, CNFN, CORO6, CMYA5, H2AC16, APOA1, CYSRT1, PLP1, SHISA8, TCL1A, PCP4L1, APOA2, AKAP6, SCRG1, BCHE, NPSR1, GDF10, RBBP8NL, ATP5MGL, VSTM2L, ECRG4, MAD2L1, SDK1, ASCL1, INSYN1, SIGLEC6, CNTN1, MTBP, FAM3B, ANO5, GLP2R, H2BC6, SYNM, DIAPH3, STON1, SPRR1B, CST4, TRPV4, SERTM2, C1orf53, FLRT1, NKAIN4, MAMDC2, SOX8, LMO3, ATP10B, FANCB, STK32B, GALNT16, SLC8A2, PCDHB5, FREM1, SALL4, TCEAL5, ZNF593, CNKSR2, SERPINA5, CACNA1C, RXRG, TTR, SEMG2, TNNT1, STMN2, HOXA13, REG3A, CYP11A1, TENM1, EPHX3, ZNF728, HLF, SFRP1, MAGIX, GGT6, BMP6, TMEM253, H2BC9, ADAMTS8, ZNF528, LOC102724971, H2AC12, PRAC2, H2BC10, DHRS2, H2AC21, TPBGL, H2BC14, NRXN1, ADAM33, KIR2DL4, GLOD5, KRT13, PDZRN4, LY6D, POLQ, REEP2, PAH, OGDHL, AGTR1, STRA6, CYP1B1, STUM, AMH, SLC34A2, GRPR, PI15, CRISPLD1, MYEF2, SYNC, BPIFB1, ADAMTSL3, PEG10, CALY, CLCNKB, VANGL2, SEMG1, NALCN, CRABP1, ADCY2, PLPPR3, SPEG, BPIFB2, RNF150, KIF18A, CHRNA3, KCTD8, HOXA9, ALOX12B, NRXN3, SLC5A7, KRT15, KIAA0408, SAPCD1, IGSF10, ADCYAP1, LRRN2, PALM3, FBN2, NXPH4, PTCH2, KRT81, TMCC2, PMP2, SMIM22, ZNF418, CDKN2A, KRT14, KCNJ15, LRRN1, ATAD3C, VTN, H3C11, MYOM1, SI, C8orf88, SPAG17, MRGPRD, SCARA5, ZSCAN23, PLA2G2F, NCAPG, IGFL3, PROK2, FABP7, CCKAR, ACTN2, MUSK, RSPH1, ADGRL3, SLITRK5, SPIB, KIF1A, PTGIS, CHST8, CARTPT, SMIM24, KCNK3, WASF3, PF4V1, GRIK3, MCIDAS, NAP1L2, PYGM, KLC3, ZNF454, PKNOX2, ADAM23, ASPNAT, SNAP25, ABCA6, SEZ6L, GHR, RAB27B, PLCXD3, SLCO1B3, C14orf132, NSG2, GPR17, IGF2BP1, SACK1A, H2AC14, GRIA1, BMP3, PNCK, H4C6, CT45A1, CDCA3, BOC, ZNF677, CPED1, DUOXA2, CPA2, NOTUM, MLNR, S100A2, POPDC1, SEPTIN5, FAM81A, KRT20, CLMB, RGL3, CASP5, CIDEC, NUDT10, REG1A, RPRM, ZBTB16, DNASE1L2, NEFL, LCN6, SHROOM2, BMPER, CADM1, RUMY4, ASB2, ZIC5, CHRDL1, E2F2, RGS7BP, BEX1, SLC4A3, CADM3, VIPR2, ZNF880, FAM180B, IGFBPL1, TICRR, REG1B, FOLR1, TMEM100, ZFP28, NPW, IL1B, STYXL2, LIX1, ACTL8, TMEM121, GPR37, E2F8, PGR, PLXNA4, TAC1, NPAS4, ZFP92, DACT2, IYD, FGA, ANKS1B, SCUBE3, SGCA, PIRT, ESPNL, ANGPTL1, GAP43, VXN, DEPDC1, SERPINB3, ADH1B, GPM6A, DYNC2H1, NLGN1, IGSF11, RTL5, CD164L2, STRIP2, ADGRD1, CALB2, SV2A, KERA, FEZF1, GSTM1, MEOX2, LDB3, KCNIP1, L1CAM, WSCD2, DCX, RYR2, KLK6, STYK1, ADCYAP1R1, RSPO4, OMD, NOVA1, SLC9A2, ADD2, CCL14, ZNF385B, MAP3K21, NPY1R, PTPRZ1, ADCY5, MIXL1, SLC18A3, GREM2, ANKRD6, SPDYC, DPP6, GNAO1, GJB5, RNF180, KCNMA1, LAIR2, SMPX, HTR2A, ROBO2, MMP3, FGB, CREB3L3, C4BPA, FIBCD1, CACNG4, FOXP2, HSPB3, ADCY1, TRIM40, CDC6, NAV3, NACAD, ETNK2, LAMA2, KCNA5, PIWIL1, UPK2, SYNPO2, MYRFL, IBSP, MKX, RAD54B, CRTAC1, CORO2B, CENPI, LOXL4, FILIP1, TLL1, KLHL41, ITLN2, MLN, PABPC5, IGFN1, FBXO17, LRRTM1, FGF10, GRIN2A, ADHFE1, KNL1, LMTK3, PSCA, APOBEC1, BCL2L15, EBF2, ZNF662, INO80B, EPHA3, NECAB1, PIEZO2, NCAM2, COLEC12, SRSF12, ANKRD33B, NTRK2, C11orf86, RIC3, H2BC13, NBEA, KCNT2, GPRASP1, UNC93A, SYT3, KRT5, SDK2, ESPN, COL4A3, GREB1, ZNF43, TUB, KRT78, BUB1B, WFDC2, EFNA3, FAXC, VWA2, CNR1, SPRR2D, HCRT, ECE2, PCSK1N, FDCSP, SORCS1, KLF14, FSTL4, C8G, ZDHHC15, TTYH1, GOLT1A, OGN, PDE1C, CR2, PRAP1, ADGRG7, DEGS2, TENM2, ADRA1D, SYPL2, FAT3, CDO1, DEPDC1B, KRT6C, CSAG3, ZNF334, ORC1, STX19, INA, KLK8, NKX3-2, INSM1, EME1, MYB, NXPH3, PERM1, IGDCC3, S100A7, SHD, GARIN2, FCRL1, OSM, ERVMER34-1, ACSS3, TRPC4, LGI2, ISLR2, PPP1R1A, ZNF695, H3C12, DMBX1, MED12L, NPPC, GPR173, B4GALNT1, AARD, HHIP, CATSPERB, OPRL1, FRRS1L, DEFB4A, ASTN1, EPN3, RUNX1T1, LRRC26, IL17C, CTSG, CDON, TACR2, PCDHGB5, EFR3B, NEGR1, STOX2, GSTA2, CPEB1, FMN2, SCN4B, SORCS2, MATN3, KCNA2, FAM43B, H2AC20, PRSS36, CILP2, KCNA1, MAP6, FAM13C, SULT1A2, SMO, WNT9A, RBM24, CCDC150, POPDC3, SALL2, RUMY3, FXYD1, BRIP1, C5orf46, SLC6A14, PSD, ZNF471, GDF6, PGM5, SIX2, NCAM1, GAL3ST1, ZNF385D, NKAPL, ADRB3, CENPE, STAP2, MUCL1, GATA5, DEFA5, CYP7B1, EIF5AL1, CACNB2, RHOV, TMEM35A, NPY, CHRM2, SPRR2E, SEMA3D, SYNGR4, H4C13, ISM1, ARHGAP40, C1QTNF7, DLG2, GABBR2, SCGN, PAX5, FBXL22, SCN7A, CSF2, AFF3, DRC11, MORN5, NRXN2, MAPK4, SLC7A11, PCDH10, BEX2, TMOD1, WDR62, OSGIN1, VIP, SMYD1, H2BC17, PAEP, CCDC136, MOGAT3, KRT6B, MS4A1, PLN, ABCC9, C6orf58, SLC10A5, NHSL2, SPRR1A, GPA33, NEXMIF, CDC25A, TMEM92, SFTA2, RPL3L, GFRA3, HOXA11, SLC7A4, OR2B6, SPRR3, C1QTNF12, FREM2, PRDM5, TMEM132C, MAPT, S100A12, HIF3A, CADM2, RAB3C, SYCE3, GINS2, UPK1A, EXPH5, PLAAT2, TMEFF1, LIPM, GFRA1, ALOXE3, TF, CD22, PTPN13, JPH2, DLX3, HSPB7, TPO, MAB21L4, BOLA2, CCDC8, C1GALT1C1L, FCER2, FGF2, ARHGEF26, IL37, KIF15, SYT4, S100A7A, TMEM171, TFAP2A, CES1, SLC15A1, ZNF280A, SLC38A3, KCNB1, KLHL14, PABPC4L, SVEP1, FEZF2, WDFY4, MYOT, BACH2, C11orf42, APOC3, GPR15LG, COMP, OVOL1, SAA2-SAA4, REEP6, MUC2, NCCRP1, EPHA6, HBA1, DUSP26, PLCH1, BHMT2, CNTN2, BCL2L2-PABPN1, SLURP1, E2F7, HMCN1, SPRR2A, DACT3, LOC102724023, GPR27, KANK4, KRT4, SLC35F1, MN1, PRG4, KCNG1, TMEM40, PGBD5, TCEAL2, C1QTNF4, WIF1, HS6ST3, AP3B2, CBY2, SLITRK3, INSL4, GPR15, GFRA2, PDE7B, LCN2, THPO, LRP8, CILP, KISS1, ABCA12, PLD4, CLDN9, CHGB, PCSK1, KRT6A, ATOH1, LIAT1, PNMA8B, CASQ2, RELN, SV2B, NGFR, SMOC1, FUT3, PPP1R14D, MMEL1, KLF17, PCLO, SRRM3, ATP1B2, CPS1, PGA5, ESCO2, TTLL7, SOX21, RUMY2, NPTXR, PANX2, GNG4, APCDD1L, SLC2A4, CXCL6, CNGA3, ZGRF1, B3GNT6, RIMS4, MMRN1, SLCO4C1, PNMA8A, TXLNB, RERGL, ULBP2, SCGB3A1, NR1I2, KLHL4, PI3, VWCE, STK31, NIPAL4, PTGER1, TMEM130, OMP, THBS4, H1-5, SACK1B, RSPO2, LMO1, RGMA, PTGER3, FAM131C, RBFOX3, CTNND2, ECHDC3, FCRLA, PLIN4, SULT1C3, TRIB3, CLSPN, PLAC1, C19orf73, TRIM15, ZDBF2, DEFB1, PKP1, GASK1A, SLC16A7, PRKAA2, PRAME, GRIK5, NAGS, PNMA3, SULT2B1, NKX6-2, CRCT1, TGFBR3L, CHODL, SCNN1B, LIFR, IGFL1, FDX2, CLEC17A, MAGEL2, RAB9B, PRSS3, SMIM31, PLK4, H4C1, NAP1L3, DUSP9, AKR7L, CDA, AR, NOS1, ADGRF1, FNDC5, ZP3, INHA, MYOZ2, ATP1A2, MYOZ3, ELANE, COL4A4, WDR17, DUOX2, TRIM71, FRMPD3, TMEM59L, H2AC17, SMAD9, LONRF2, GABRA3, PCDH9, PHYHIPL, F12, NPTX1, MTFR2, FGF14, SETBP1, SGO1, C8B, MCM10, BPIFA2, SLC39A4, CDH19, BEND5, ZNF135, SLAMF9, GSTM5, FABP4, GXYLT2, TAFA4, FAM180A, DKK1, DPY19L2, MC5R, H4C4, RIMS1, PENK, CLDN19, ABCA8, ARHGAP20, NOX1, GLP1R, COL19A1, SCN2B, HOXC13, DAB1, RTL3, CCDC188, MYL11, SLIT2, FXYD4, REEP1, NOG, NEU4, ADAMTS18, NPAS3, PEG3, STIL, TRO, CD8B2, GSTZ1, WNT7B, CCNP, CEACAM7, KRT16, PRUNE2, SUSD5, PRIMA1, SERPINB7, TBX1, SOX5, CAPN8, TRIM10, ZNF727, STARD9, CEP152, DDIAS, PRR20G, IL11, DNA2, CASQ1, OBSL1, MYOCD, RUMY1, EFNB3, RPS6KA6, LINGO3, KCNN1, NFASC, TMEM252, GAD1, VASH2, PLEKHG4B, METTL24, PTCHD1, ADGRB3, POPDC2, TRIM36, MAPK10, PAK3, RDM1, MGAM2, UPK1B, CLDN6, CTNNA3, HAND2, FZD9, EPHA7, PI16, TM4SF4, S100A8, THSD7B, SYT8, PCSK9, COL21A1, ANK2, PTPN5, TYRP1, MTFP1, IGF1, GLDC, FUT6, ZNF835, FGF19, EFNA2, CATSPER1, KCNK2, ASPA, CDH12, DMD, XKR9, CDCA2, RHCG, RPL36A-HNRNPH2, PDZK1IP1, MMP12, ELAPOR2, MYOC, PPBP, DCLK1, H4C2, CCNE2, HPN, ANGPTL7, CR1, SHISAL1, H3C7, CLIC6, HMCN2, C7, RFX6, GLI1, WSCD1, ENPP5, SLC7A10, CDH2, MIOX, BTNL3, FLRT2, CALHM3, CLEC2L, SAA2, SST, EXO1, PHOX2A, ZNF853, LHFPL3, COL4A6, BNC2, MUC17, FOXD3, RYR3, LILRA4, SLIT1, TMEM52, PIK3C2G, MAB21L2, ZFPM2, LRRC66, CMA1, UPK3A, CPZ, SNAP91, DIRAS1, ADGRG2, ETV2, ASB5, CLDN11, KIF14, PGA3, TENM4, GPR88, H4C3, RNF223, DTNA, TET1, KLHL38, GINS4, CCL25, SERPINB4, SCNN1G, ERCC6L, ARHGEF38, ITGBL1, LYNX1, NGB, DLL3, FGFBP1, TENM3, H2AC4, FAM25A, KCNH3, EEF1A2, WNT11, EMID1, GPR143, TNN, CCN5, NALF2, KLK7, ABCA9, LCE3D, ASGR1, PTGFR, RNF186, TEX101, NRK, TEX19, FCER1A, EDN2, ZG16, LYPD2, C16orf89, ST6GAL2, ARK2C, RAD54L, DDN, ENTPD3
Column: 13148_2023_1478_MOESM2_ESM.xlsx-Sheet5-Table_S5_Subtype-specific_genes_in_this_study

Paper: PMC10105476
